Source: Rummagene, which extracts columns of genes from supplementary tables. Genes are given as human symbols even where the study used another organism, and not in the table's order.

Genes (34): APOBEC3B, CARD16, ADAT2, AUNIP, CCDC9B, ATG13, AKR1B10, ATP2B1, CCL4L2, COA8, CLHC1, ASPSCR1, CASP1, CAPN12, APOBEC3A, C12orf75, ADAM32, CCDC194, AK1, ALDH1A1, CCDC28A, CD74, BABAM1, C19orf53, ACAA1, ACOT13, COX16, ANK3, AGBL5, ACOT8, CRCT1, ACTG1, CCDC124, AEBP2
Column: 42003_2025_9480_MOESM1_ESM.pdf-0-Gene

Genes (28): CTHRC1, CYB5R1, HOXB6, HMOX1, FN1, GSTP1, FBN2, FGFBP1, IFI30, CSF3, GABARAP, GADD45GIP1, GABBR2, EIF1B, HOMER2, CYTH1, CSTA, GNAI2, GOSR1, IFNB1, H2BC12, FAM13A, HSBP1, EEF1A1, FAM25A, DDX41, HSD11B1, FOXA2
Column: 42003_2025_9480_MOESM1_ESM.pdf-1-CRLS1

Genes (25): MAD2L2, LCMT1, MMP7, KAZALD1, MCAM, KLK5, MIF, MAD1L1, LPXN, MRPS18A, MDP1, IPPK, KCTD14, MCRIP2, SLC60A2, LCA5L, MCM2, MAP3K8, KHDC1L, MSH5, LCN2, KLRC2, LEPROTL1, KRT14, LSMEM1
Column: 42003_2025_9480_MOESM1_ESM.pdf-2-IGF2R

Genes (29): NQO1, PET117, MT1F, PDZK1IP1, PBX2, MT2A, PFN1, PLXND1, MT1M, MT1X, PHF7, NDUFAF1, PLA2G4C, PIK3C3, PLGRKT, PPP1R1C, PSG9, MUC1, PI3, PRORP, PDE6D, PLAT, PCIF1, PHACTR3, OCEL1, PRDX1, PKIG, PRX, NDUFB1
Column: 42003_2025_9480_MOESM1_ESM.pdf-3-MT1A

Genes (23): SLC26A6, S100A6, ERLN, RPL4, RPS15, SMIM3, SNAPC5, S100A2, RTN3, RPS3, RPL5, SERINC2, RSPH14, S100A9, SLC27A5, RPL37, RPP25L, RPS10-NUDT3, SNAI1, SNAI2, S100A8, S100A11, SENP3
Column: 42003_2025_9480_MOESM1_ESM.pdf-5-RPL35A

Genes (29): VSTM2L, TIMM8A, TAF1C, TRADD, TMSB10, TGFBI, TSPAN15, TMEM258, TIMM17B, TPT1, TMEM256, TTC4, TMEM52B, ZFP69B, TAF6L, TWIST1, TESK2, STK32C, TMSB4X, TMEM238, TAF9, TMCO6, VAT1, UQCRH, TTC13, THOP1, TSG101, ST3GAL1, ZEB1
Column: 42003_2025_9480_MOESM1_ESM.pdf-6-SNORA67

Genes (5): ZNF77, ZNF358, ZNF584, ZNF280D, ZNF43
Column: 42003_2025_9480_MOESM1_ESM.pdf-7-ZMAT5

Paper: PMC12891719
